Source: Rummagene, which extracts columns of genes from supplementary tables. Genes are given as human symbols even where the study used another organism, and not in the table's order.

Genes (85): AARS1 AIFM1 ARHGEF10 ATL1 ATL3 ATP7A BICD2 BSCL2 CCT5 CHCHD10 CLTCL1 COX6A1 CTDP1 DCAF8 DCTN1 DGAT2 DHTKD1 DNAJB2 DNM2 DNMT1 DRP2 DST DYNC1H1 EGR2 ELP1 FBLN5 FBXO38 FGD4 FIG4 FLVCR1 GDAP1 GJB1 GNB4 HARS1 HINT1 HK1 HSPB1 HSPB3 HSPB8 IGHMBP2 KARS1 KIF1A KIF5A LAS1L LITAF LMNA LRSAM1 MED25 MFN2 MME MORC2 MPZ MT-ATP6 MTMR2 MTRFR MYH14 NAGLU NDRG1 NEFL NTRK1 PDK3 PLEKHG5 PMP2 PRDM12 PRNP PRPS1 PRX REEP1 RETREG1 SCN11A SCN9A SETX SH3TC2 SIGMAR1 SLC5A7 SPTLC1 SPTLC2 TFG TRIM2 TRPV4 TUBB3 VCP VRK1 WNK1 YARS1
Column: v1.xml-Table_1-Gene

Paper: PMC5130159
